Paper: PMC11591910
Gene lists read by software from the paper's tables and supplementary files (Rummagene). Names were converted to human gene symbols, whatever the organism studied; row order is not kept.

Column: biomedicines-12-02523.nxml-Table_1-Gene
Genes (56): RRAS, C5AR2, MYH9, COL13A1, IL6, COL6A1, ACTA2, COL5A1, MMP10, PDGFC, VEGFA, INHBA, COL16A1, SERPINE1, CXCL3, SULF1, COL3A1, MME, THY1, MMP1, CXCL14, COL11A1, CCL2, COL1A2, DCN, CTHRC1, COL4A1, BGN, MMP14, FAP, TGFBI, COL4A2, COL1A1, MMP19, ELN, TPM1, ITGB1, ANGPT2, POSTN, COL8A1, THBS2, MYH11, MMP2, MMP11, CXCL12, COL7A1, PDPN, COL10A1, LUM, MYL6, SORBS2, CXCL2, TAGLN, PDGFA, MMP3, COMP
